Source: Rummagene, which extracts columns of genes from supplementary tables. Genes are given as human symbols even where the study used another organism, and not in the table's order.

Genes (98): YWHAQ, SDHA, PC, YWHAH, SNRPB, GNB2, CLTC, PTPRC, DIAPH2, ACACA, CD2AP, PIK3CB, MOGS, PSMB10, DDB1, SLC25A5, EPS15L1, IQGAP1, HSPD1, PIK3CD, YWHAB, CRK, HDLBP, MCCC1, RPS15A, C1QBP, TUBB, STAT1, VDAC3, YWHAG, RPS9, HMGB2, SH3KBP1, PSMD3, INPP5D, PSMC6, YWHAZ, PSMC5, PLCG1, ESYT1, PIK3R2, RPS27A, PSMB8, GPI, ATP1B3, FYN, CD5, TAPBP, H1-2, ATP5PD, LARS1, CAPZA1, EPRS1, GRAP2, CYB5B, PTBP1, RPL10, UQCRC1, CAPZA2, ATP5F1A, DDX3X, TYW1, UBASH3A, PSMD12, PPP2R1A, COX4I1, TUBB4B, PSMD7, RPL21, YWHAE, UQCRC2, MCCC2, GRAP, GRB2, CRKL, KARS1, SAMHD1, CBLB, PIK3CA, ARPC1B, MT-CO2, ITSN2, H1-1, CSK, RARS1, CCT8, PSMD1, CBX3, LGALS1, FAM162A, ANXA6, UBASH3B, PCCB, PHGDH, CAPZB, ITGB2, CBL, PIK3R1
Column: MSB-12-876-s003.xlsx-CBL_interactors-PREY
Caption: **Dataset EV2**  Dataset EV2  Click here for additional data file

Genes (44): MCCC1, LAT, RPL23, PSMC5, RPS20, RPS16, PSMD6, HSPA9, UBASH3B, PFN1, GLIPR2, ITSN2, HSPA8, EPS15L1, GRAP, SNRPD3, CSK, RPLP1, RPS15A, LAX1, CRKL, RPL30, ATP5F1D, RPS17, RPS27A, RPS14, ANKRD13A, RPL22, RPL37A, GRB2, UBASH3A, USP7, RPS19, PSMD13, H3C2, GRAP2, RPL38, CD5, RPS13, RPS12, CBLB, COX4I1, PSMD2, NCK2
Column: MSB-12-876-s003.xlsx-CBLB_interactors-PREY
Caption: **Dataset EV2**  Dataset EV2  Click here for additional data file

Paper: PMC4965873
